Paper: PMC2778549
Source: Rummagene, which extracts columns of genes from supplementary tables. Genes are given as human symbols even where the study used another organism, and not in the table's order.

Column: 6605358a.nxml--Unnamed_0
Caption: and magnitude of changes, 40 of these 223 genes were selected, and presented in **Table 1**  Gene microarray analysis in LNCAP sublines under androgen-deprived conditionKCNJ3CBLN2DNAJC15KHDC1GRIK2CDH18GABRG2AMOTL1IFNGR2HOXC12ARHGEF11USP51ABCC4SATB2NAMPTDYNC1I1FBLN7RBP7C1QL1MAP3K7RASAL1VEGFAHIST1H2BOHIST1H2BHGPRC5CBMP6SH3GL3RGS16HRKTCF4EPS8PPP1R1AHOXA13MAFPTPRBRLN1VIMACSS1S100A10RGS2
Genes (40): SATB2 PPP1R1A USP51 RGS2 MAP3K7 H2BC9 HOXA13 GRIK2 RBP7 KCNJ3 NAMPT DYNC1I1 FBLN7 PTPRB KHDC1 HRK RASAL1 MAF DNAJC15 AMOTL1 ACSS1 H2BC17 IFNGR2 EPS8 CDH18 ABCC4 GABRG2 TCF4 S100A10 VEGFA C1QL1 HOXC12 RLN1 GPRC5C SH3GL3 VIM BMP6 ARHGEF11 CBLN2 RGS16
